Paper: PMC3973694
Gene lists read by software from the paper's tables and supplementary files (Rummagene). Names were converted to human gene symbols, whatever the organism studied; row order is not kept.

Column: pone.0093037.pdf-0-Unnamed_1
Genes (5): OR5D18, OR52D1, OR1G1, OR1D2, OR6A2

Column: pone.0093037.s005.doc-1-OR_name
Caption: the Olfactory Receptor Database (ORDB) [35] for human, rat and mouse (Table S1 in **File S1**)  Combined supporting information file containing Tables S1–S4 and Methods S1. Table S1: List of sources used to gather odorant molecule-OR interactions. Table S2: List of odor tendencies for the human olfactory receptors used in the OR-OR network. Table S3: Diseases and biological pathways linked to the olfactory system. Table S4: Odorant-OR interactions in Human, Rat and Mouse.(DOC)  Click here for additional data file
Genes (16): OR1D4, OR1D2, OR2W1, OR1A2, OR1G1, OR2M7, OR2C1, OR10J5, OR51L1, OR2J2, OR51E1, OR1A1, OR1D5, OR51E2, OR5P3, OR52D1
